Paper: PMC9669078
Gene lists read by software from the paper's tables and supplementary files (Rummagene). Names were converted to human gene symbols, whatever the organism studied; row order is not kept.

Column: fcvm-09-1043165.nxml--Gene_name
Caption: upregulated and four downregulated DEGs had at least a twofold difference (Figure 6D and **Table 1**)  Differentially expressed proteins between human valve interstitial cells (VIC) in osteogenic conditions and VIC in osteogenic conditions with ZBTB16 overexpressionZBTB16CYC1PCOLCEUNC45AMMP14GGACTSLC39A7EIF3FVPS13CTBC1D5CLPTM1CEP170XPNPEP1
Genes (13): CEP170, CLPTM1, CYC1, EIF3F, GGACT, MMP14, PCOLCE, SLC39A7, TBC1D5, UNC45A, VPS13C, XPNPEP1, ZBTB16
